Paper: PMC3382779
Source: Rummagene, which extracts columns of genes from supplementary tables. Genes are given as human symbols even where the study used another organism, and not in the table's order.

Column: ijms-13-05420.nxml--Target
Caption: in combination regimens or as radiolabeled molecules for imaging. These results are presented in **Table 1**  Examples of monoclonal antibodies derived from phage display technology currently under evaluation for cancer therapy in clinical trials. Phage display monoclonal antibodies used in clinical trialsHLA-DRTRAIL-R2CD22TGFβIGF1RTRAIL-R1EGFRVEGFR2
Genes (6): EGFR TNFRSF10A TNFRSF10B IGF1R CD22 KDR
